Source: Rummagene, which extracts columns of genes from supplementary tables. Genes are given as human symbols even where the study used another organism, and not in the table's order.

Genes (88): HDAC1, TAL1, E2F6, MAFK, GTF2B, TAF1, GATA2, MEF2A, BDP1, EP300, ZBTB7A, ELF1, PML, FOS, BACH1, UBTF, USF2, ETS1, BCL3, BRF1, CEBPB, HDAC6, HDAC8, HMGN3, ZNF143, TAF7, ZBTB33, EZH2, GABPA, SETDB1, TEAD4, H2AZ1, MAX, NR2F2, ATF1, CHD1, E2F4, STAT5A, SIRT6, BHLHE40, SAP30, BCLAF1, MAFF, ARID3A, ELK1, FOSL1, SP2, CHD2, THAP1, EGR1, MYC, ZNF263, USF1, TRIM28, ATF3, YY1, NFYB, SPI1, BRF2, SIN3A, RBBP5, MXI1, HDAC2, JUND, MAZ, TBL1XR1, SRF, NFE2, JUNB, RAD21, TBP, SIX5, RCOR1, RFX5, NFYA, CBX3, CTCF, PHF8, SP1, NELFE, GATA1, CCNT2, SMC3, GTF2F1, POLR2A, NRF1, ZNF274, JUN
Column: 12859_2020_3621_MOESM2_ESM.xlsx-Table_S3_ENCODE_data_for_K562-Unnamed_6
Caption: Enhancer and Weak Enhancer clusters obtained from ENCODE were included in the method comparison [**2**]  Additional file 2 ENCODE accession numbers of files and datasets with direct web links. This file contains the Supplementary Tables S3–S5. The ENCODE accession numbers of the files and datasets analysed in this study, as well as the direct links to download the K562 cell line data and the GM12878 cell line data are provided as Table S3 and Table S4, respectively. Table S5 provides the web link to the GENCODE annotation file employed in the study as well as the ENCODE accession numbers to the blacklisted genomic regions. Tables S3–S5 provide also additional information such as assay, experiment target, data producing laboratory, and the Gene Expression Omnibus (GEO) sample accession numbers. Excel (.xlsx) file of size 66.2 kB

Genes (71): ELK1, IRF4, BRCA1, SP1, NRF1, EP300, PAX5, ZZZ3, BCL3, RFX5, ETS1, FOXM1, NFIC, ZNF143, MEF2C, SMC3, MXI1, TCF12, SRF, TAF1, RUNX3, MEF2A, FOS, STAT3, ATF2, BCLAF1, SIX5, BHLHE40, H2AZ1, PML, CHD2, JUND, STAT1, BCL11A, TBP, GABPA, ZBTB33, NR2C2, EZH2, CHD1, WRNIP1, TCF3, EBF1, MYC, NFATC1, RAD21, ATF3, YY1, STAT5A, USF1, USF2, EGR1, CTCF, SIN3A, ZNF274, CEBPB, MTA3, TBL1XR1, MAZ, BATF, IKZF1, ZEB1, POU2F2, MAX, RXRA, ELF1, PBX3, NFYB, RCOR1, E2F4, NFYA
Column: 12859_2020_3621_MOESM2_ESM.xlsx-Table_S4_ENC_data_for_GM12878-Unnamed_6

Paper: PMC7370432
